Source: Rummagene, which extracts columns of genes from supplementary tables. Genes are given as human symbols even where the study used another organism, and not in the table's order.

Genes (9): RGCC, FILIP1L, STAG3, RBBP8, AKTIP, AXIN2, RUVBL1, AIFM2, CASP5
Column: v1.xml-Table_1-Gene; v1.xml-Table_4-Gene

Genes (5): RUVBL1, AXIN2, RBBP8, STAG3, CASP5
Column: v1.xml-Table_2-Unnamed_0

Paper: PMC3098608
